Source: Rummagene, which extracts columns of genes from supplementary tables. Genes are given as human symbols even where the study used another organism, and not in the table's order.

Genes (76): SLC18B1, PSMB7, PSME1, ATP13A4, SMOX, PSMC3, SATL1, PSMC4, PSMC5, SAT1, SLC22A1, SAT2, PSMD9, ODC1, PSMD10, PSMD11, PSMD3, PSMD12, PSMC6, OAZ3, PSMA1, PSMF1, PSMB2, PSMA5, PSMD13, OAZ1, PSME2, PSMB6, SMS, ATP13A5, PSMD2, PSMA2, ATP13A2, AMD1, PSMB3, PSME3, PSMA3, PSMC1, NQO1, AZIN1, PSMD7, PSMB4, SLC47A1, PSMB8, SLC22A2, SRM, PSMA4, PSMC2, PSMD1, ATP13A3, PSMB9, AGMAT, HDAC10, PSMD14, PSMD4, DHPS, SEM1, PSMA8, SLC22A16, PSMB5, PSMD8, TAF7, PAOX, OAZ2, HDAC6, SLC22A3, PSME4, PSMD5, PSMB1, PSMD6, AZIN2, AOC1, PSMB10, PSMA7, PSMA6, PSMB11
Column: Table2.xlsx-Table_S1-Unnamed_1

Genes (83): LAMB2, LCK, HLA-DOA, TNFSF13B, HLA-DPA1, TGFB1, ANXA1, FCER2, COL1A2, CLEC2D, CSF1, COL1A1, KITLG, HLA-DPB1, CD6, SELPLG, COL6A2, SEMA4D, RETN, MPZL1, HLA-DQA1, HLA-DMB, CD34, IL16, ADM, PTPRM, LAMA4, F11R, CD48, THBS1, CADM1, IGF2, PECAM1, MDK, TNC, CLEC2B, COL4A1, ADGRE5, HLA-DRB5, LGALS9, LAMC1, HLA-DQB1, CD69, HLA-E, CD99, HLA-DMA, CTSG, THY1, APP, HLA-DRB1, CD46, NAMPT, JAG1, CD22, HLA-DRA, COL6A1, HLA-DQA2, LAMB1, FGF7, FLT3LG, GZMA, COL4A2, CCL3, HLA-DOB, HLA-F, ALCAM, FN1, ANGPTL4, NEGR1, ITGB2, SEMA4A, CCL5, ICAM2, HLA-C, TNFSF13, CXCL12, COL6A3, HLA-A, PTPRC, SELL, MIF, CCL23, HLA-B
Column: Table2.xlsx-Table_S2-Unnamed_2

Genes (58): ICAM2, LRP1, FGFR1, NEGR1, LILRB1, CXCR4, CD244, NUCLEOLIN, SDC1, IGF2R, ALCAM, CCR1, F2R, PTPRM, CD8B, PLXNB2, TNFRSF17, CADM1, CD36, FPR1, PTPRC, MPZL1, CD99, CD47, JAG1, SELP, PARD3, TNFRSF13B, CD6, TNFRSF13C, KIT, INSR, CD55, PECAM1, SDC3, VCAM1, NOTCH2, CD44, SDC2, CD22, NOTCH3, KLRK1, CAP1, CD74, PILRA, SELL, CSF1R, CD4, TLR4, F11R, FLT3, MRC1, CALCRL, CD8A, ACKR3, KLRB1, CD34, CDH11
Column: Table2.xlsx-Table_S2-Unnamed_3

Genes (32): IGF1, ALCAM, F11R, CD99, FCER2, THY1, FN1, APP, KIT, NAMPT, TNFSF13B, CD34, MPZ, SELPLG, MIF, CD46, IL16, CALCR, CD6, CD22, SELL, ADGRE5, CRYGC, PTPRM, SEMA3F, PTPRC, ITGB2, FLT3, PECAM1, LCK, CD48, THBS1
Column: Table2.xlsx-Table_S2-Unnamed_8

Genes (497): PARVG, GUSB, DDX41, SORD, PRSS57, YWHAH, PCNA, PHB1, AP2M1, GSDMD, TIMM8B, HMGB1, CHID1, PSMA7, UBL5, CFDP1, TTLL12, DTYMK, COA4, PRSS21, ITPA, FAM216A, TK1, PM20D2, BANF1, PKM, PPP1CA, PSMB10, TUFM, NDUFA3, RSRC1, SDHC, MRPL43, NME2, PRDX6, TIMMDC1, FUCA2, ING2, FBL, H3C4, ANAPC11, COX5A, PRMT1, ARMC10, ETHE1, CENPH, HPRT1, ECH1, ARMH1, BRCA1, SIGMAR1, EXOSC5, AMD1, COX6B1, FIBP, GRHPR, AK2, POLR2G, TCP1, ARHGDIB, LIG1, TBCA, UFC1, PMVK, MGMT, TMED3, ADSS2, IGFBP7, POLD2, RNASEH2A, YWHAE, COPS6, LDHB, CPXM1, TUBA1B, APRT, TUBA1C, UQCC2, HADH, HMGN2, NABP2, NASP, SLC39A4, TALDO1, PCLAF, HSBP1, PIN4, COMMD7, TXN2, MTCH2, PAM16, MRPL57, HSP90AB1, UPF2, OLA1, BOP1, CCT7, PSMB5, SLIRP, SUPT16H, ADK, VDAC1, CORO1A, CDK4, SNRPC, ARL2, SNRPD2, TYMS, CCDC124, PSMA4, ZWINT, YWHAQ, ERCC1, DHFR, CTSC, IFT25, COA3, RAB8A, FAM234A, SCCPDH, GPS1, MFNG, GALK1, UTP6, MRPL18, PSMA6, ATIC, ARHGAP1, AFMID, MRPS26, CENPW, ADA, POLR2L, CHAF1A, H2AZ1, OSGEP, CUTA, WDR83OS, NPW, HPGDS, CHCHD2, HMGA1, CMSS1, NREP, DYNC2I2, MYL6B, MCM6, RPA3, LSM4, MCM2, MCTS1, SSRP1, ADI1, HDAC2, P4HB, LMAN2, SNRPE, PSME1, WDR18, LSM2, FARSA, PRDX5, SERBP1, DBNL, ARFRP1, RBBP4, ANP32B, GPN3, LARS1, DENR, NFIC, CTSW, MRPL11, RNASEH2B, TESC, RUVBL1, SERPINB6, CCT2, RALY, NPM1, LRPAP1, NME4, BCAP31, MRPS34, UQCRC2, ERI3, ACOT7, PXMP2, CITED4, ST3GAL4, TMEM147, UQCRC1, MRPL51, SEPTIN11, PYURF, CLSPN, SNRPF, UQCRH, SFXN4, MEA1, PLD4, PIGT, MGST1, IARS2, MPV17, COMT, SAE1, ITM2A, NAPRT, RFC2, EAF2, SRM, TOMM40, DBI, CUEDC2, GPX7, SMS, GSTO1, NSMCE1, GTF3C5, IGLL1, MRPL24, SLC25A5, CDT1, RBFA, UPF3B, SAMM50, CCT5, MCM7, DHRS4, EIF5A, ABRACL, CPNE1, RUVBL2, LSM5, EBPL, ITGB3BP, SRD5A3, PSMC5, EPRS1, PARK7, POLR2I, HNRNPF, NAA10, RBBP7, TM7SF3, CD302, HLA-DMA, BRI3BP, PTGES3, PPM1G, MGST2, CALR, TMEM258, MRPS21, CEBPA, TXN, DDOST, NENF, CDCA7L, POLR2E, EIF3J, TOMM22, SNX17, APEH, NCF4, CKS2, STOML2, CYBA, NEDD8, PTPMT1, PPIH, CDK2AP1, MAPKAPK3, MRPL37, PIH1D1, BCKDHA, ACAT2, CDC37, SMARCA4, VAMP8, SNRPA, SET, DPM3, PFDN6, NDUFB2, HSPD1, LAMTOR2, H1-3, NOP56, PSMB2, NUDT8, HINT2, H1-5, SMARCB1, APPL1, RPN1, UCK2, PSME2, PDLIM1, DNMT1, NUTF2, MRTO4, SCARB1, DUT, PAK1, ACYP1, ACAT1, G6PC3, TMEM14C, APEX1, OSTC, TUBB, ISOC2, GCSH, LAGE3, CCT6A, SNRNP25, COPE, TECR, TMED9, MAP7D3, NUCB2, ATRAID, NOB1, HELLS, OSBPL1A, SLC27A5, DARS1, NDUFV1, ECI1, PAICS, GGCT, TWF2, PSMA1, GSS, LYL1, NIT2, SKIC8, CKS1B, ECHS1, TMA16, CLNS1A, MRPS6, NUDT5, RANBP1, PPP6R1, AHSA1, NDUFAF2, LDHA, NRM, SNRPD1, GSTP1, RBMX, NDUFB1, PRIM1, CACYBP, MTHFD1, IGFBP2, THYN1, PPA2, MIF, TPI1, SF3B5, ITM2C, GTF3A, TRAPPC6A, NAA38, HTATSF1, ATOX1, HMGN1, GNL3, UNG, NUCLEOLIN, MRPL52, STARD7, NDUFAF3, IDH2, TAF15, TMEM160, MLEC, NDUFS8, STMN1, HNRNPAB, GTSF1, DNPH1, BZW2, CHEK1, PFKP, DERA, CALCOCO2, CCT4, ZNHIT1, UHRF1, GPI, CDCA7, CSNK2B, FDPS, SUMF2, SYNGR1, MRPL1, HSPE1, TRMT112, NDUFB11, CCT3, GOT2, CD33, LGALS9, ANP32A, NME1, PFKL, ESD, IMPDH2, SRP14, CD38, MCM5, TIMCC, NHP2, SNRPD3, NDUFB10, PCBD1, GINS2, TPGS2, COQ4, RPN2, HDGF, HAUS1, CNPY3, FAH, AHCY, CAPNS1, TIMM10, PRPF19, COX7A2, MANF, IL2RG, MCM3, ALG3, NDUFS3, DKC1, EIF4EBP1, NPM3, PYCARD, EIF3I, DHRS4L2, SMC1A, SRSF2, AKR7A2, FSCN1, HSP90B1, PGK1, ENO1, PA2G4, DYNLL1, TIMM13, MRPL21, UQCRQ, MRPL23, CLN6, NONO, NUDC, PPP2R1A, RFXANK, CENPU, ETFB, RNF181, TRMT1, MRPS33, RPA2, MDH1, MRPL12, MDH2, MCM4, RAN, VKORC1, CCT8, TIMM17B, PLTP, EBNA1BP2, PEBP1, HIRIP3, DCTPP1, H4C3, PHB2, C1QBP, IQGAP2, CKLF, SUCLG1, HSD17B10, GADD45GIP1, YIF1A, NUDT1, IMPA2, MRPL4, YDJC, FKBP3, NOLC1
Column: Table2.xlsx-Table_S4-Table_S4_Intersection-derived_candidate_prognostic_genes

Genes (59): ARHGDIB, CTSW, LSM4, SNRPC, COX6B1, CHAF1A, HELLS, GCSH, PRDX5, GSTP1, IGLL1, EIF4EBP1, POLR2E, GRHPR, MCM5, CCDC124, TM7SF3, PXMP2, COMT, ACAT2, MRPS6, MRPL11, FIBP, SCCPDH, RAB8A, NUDT1, MLEC, ATOX1, NUCB2, COMMD7, YWHAH, SRP14, CALR, NUDT8, PRSS57, MFNG, MCM2, GTSF1, SUMF2, DERA, PAK1, MEA1, RSRC1, CEBPA, FARSA, CDC37, MGST1, ENO1, RNASEH2B, SIGMAR1, MCM4, ARMC10, PSMA7, NREP, UQCRH, SNRNP25, NDUFB2, ACOT7, CCT6A
Column: Table2.xlsx-Table_S5-Table_S5_Prognostic_survival_analysis

Genes (10): EIF4EBP1, COMMD7, RSRC1, CEBPA, GTSF1, MRPS6, ENO1, PRDX5, CCT6A, SUMF2
Column: Table2.xlsx-Table_S6-Unnamed_3

Paper: PMC13593858
